Gene lists read by software from the paper's tables and supplementary files (Rummagene). Names were converted to human gene symbols, whatever the organism studied; row order is not kept.

Genes (48): AGR3, AHCY, AHCYL2, AHI1, AHNAK, AHNAK2, AHR, AIDA, AIF1L, AKAP5, AKR1B10, AKR1C1, AKR1C3, AKT2, AKT3, ALDH1A1, ALDH3B2, ALG3, ALOX5, AMACR, AMIGO2, AMOT, AMOTL1, AMPD2, ANGPT2, ANGPTL1, ANK2, ANK3, ANKFY1, ANKRD22, ANKRD29, ANKRD46, ANKRD6, ANKS4B, ANO5, ANP32E, ANPEP, ANTXR1, ANXA3, ANXA4, ANXA9, AP2M1, AP3M1, APBB1, APBB2, APOE, PALM2AKAP2, ZFAND4
Column: 170289.f1.pdf-106-AGR2
Caption: The Supplementary Material provides the following results:Table S1 lists the filter rule used to search GEO for colorectal cancer related GSE. Table S2 lists the colorectal cancer related keywords used to search GAD. Table S3 list clinical related semantic types used to screen out clinical concepts. Table S4 presents the source code of modified logarithmic scale detection algorithm in MATLAB. Table S5 list the top 10 pathways with the most number of genes. Table S6 lists all the colorectal cancer related clinical concepts found by the proposed method. Table S7 lists all the colorectal cancer related genes found by the proposed method. Table S8 lists all the clinic-genomic associations mined out by the proposed method.Figure S1 shows the concept distribution against semantic types. Figure S2~S17 are Gephi outputs of clinic-genomic associations classified by semantic types

Genes (46): AACS, AADAT, AARSD1, ABCA5, ABCA6, ABCA8, ABCB1, ABCC2, ABCC3, ABCG2, ABHD2, ABHD3, ABI3BP, ACAD10, ACADS, ACAN, ACBD5, ACP6, ACSL5, ACSL6, ACSS1, ACTG2, ACTN1, ACTR2, ACVR1C, ACVR2B, ADA, ADAM12, ADAMDEC1, ADAMTS1, ADAMTS12, ADAMTS2, ADAMTS6, ADAP2, ADH1A, ADH1B, ADH1C, ADHFE1, ADI1, ADPRHL1, ADSL, ADSS1, AFF4, AFMID, ASIC1, MAPDA
Column: 170289.f1.pdf-107-Gene_Symbol

Genes (47): AHCY, AHCYL2, AHI1, AHNAK, AHNAK2, AHR, AIDA, AIF1L, AKAP5, AKR1B10, AKR1C1, AKR1C3, AKT2, AKT3, ALDH1A1, ALDH3B2, ALG3, ALOX5, AMACR, AMIGO2, AMOT, AMOTL1, AMPD2, ANGPT2, ANGPTL1, ANK2, ANK3, ANKFY1, ANKRD22, ANKRD29, ANKRD46, ANKRD6, ANKS4B, ANO5, ANP32E, ANPEP, ANTXR1, ANXA3, ANXA4, ANXA9, AP2M1, AP3M1, APBB1, APBB2, APOE, PALM2AKAP2, ZFAND4
Column: 170289.f1.pdf-107-AGR3

Genes (49): AQP1, AQP8, AQR, ARAP3, ARHGAP15, ARHGAP4, ARHGAP42, ARHGAP44, ARHGEF10, ARHGEF6, ARIH2, ARL14, ARL4C, ARL6IP5, ARMC6, ARMC8, ARMCX1, ARNT2, ARRB1, ARRDC1, ARSJ, ARSL, ASAP2, ASB2, ASB9, ASCL2, ASNS, ASPA, ASPH, ASPHD1, ASPN, ASRGL1, ATG12, ATL1, ATP10D, ATP1B1, ATP2C2, ATP8A1, ATP8B2, AURKA, AXIN2, AXL, B3GALNT1, B3GLCT, B3GNT7, BACE2, BMAL2, DMAC2L, NAAA
Column: 170289.f1.pdf-108-APOH

Genes (45): ADIRF, AKAP19, AUNIP, BCAR3, BCAS1, BCL2L11, BDH1, BEST4, BEX4, BFSP1, BGN, BMP2, BMP3, BMP7, BOP1, BSPRY, BTC, BTG3, BTNL3, BUB3, C11orf96, C12orf75, C17orf75, C1GALT1, C1orf115, C1orf210, C2, C21orf91, COXFA4L3, CTC1, DEPP1, FERRY3, GPR15LG, GPRASP3, HENMT1, MPC1, MPC2, MRGBP, PLEKHS1, RAB5IF, RTL10, SKA3, SYNE3, TEX30, TMEM74B
Column: 170289.f1.pdf-108-BARX2

Genes (49): ADTRP, ARLN, C4orf46, C6orf141, C7, CA1, CA12, CA2, CA4, CA7, CA9, CACHD1, CACNA1D, CACNA2D1, CAD, CALD1, CAPN5, CAPN9, CARNMT1, CASC3, CASP6, CBFB, CBS, CBX2, CBX3, CBX6, CC2D2A, CCDC50, CCDC68, CCDC69, CCDC80, CCL14, CCL15, CCL20, CCL23, CEP85L, CGAS, COA1, ERICH5, GASK1B, HILPDA, MTURN, PGAP4, PGCKA1, QNG1, SMIM14, SMIM8, SPATA6L, TMEM242
Column: 170289.f1.pdf-109-C3orf39

Genes (48): CCNF, CCNG2, CD109, CD14, CD163, CD177, CD24, CD36, CD44, CD48, CD59, CD70, CD79A, CD81, CDADC1, CDC25B, CDC42BPA, CDC42EP1, CDC42EP5, CDC6, CDH1, CDH2, CDH3, CDH6, CDK19, CDK4, CDKL5, CDKN1C, CDKN2A, CDKN2B, CEACAM1, CEACAM5, CEACAM6, CEACAM7, CENPC, CERK, CES2, CFB, CFD, CFH, CFL2, CFTR, CHGA, CHI3L1, CHL1, CHMP4B, CHP2, CHRM3
Column: 170289.f1.pdf-109-CCL7

Genes (48): CHST6, CIRBP, CITED1, CKB, CLCA1, CLCA4, CLCN2, CLDN1, CLDN2, CLDN23, CLEC1A, CLEC2B, CLEC3B, CLIC3, CLIC5, CLMN, CLN6, CLRN3, CLU, CMTM4, CNIH3, CNNM2, CNRIP1, CNTN1, CNTN3, COL10A1, COL11A1, COL13A1, COL17A1, COL1A1, COL1A2, COL28A1, COL3A1, COL6A1, COL6A2, COL9A3, COLEC11, COLEC12, COMT, COPS2, COPS7A, COQ10A, CORO2A, CP, CPA3, CPM, CPNE8, UTP4
Column: 170289.f1.pdf-110-CHST11

Genes (49): CPT2, CRAT, CREB3L1, CREG2, CRISPLD2, CRP, CSE1L, CSF1R, CSF2, CSGALNACT1, CST6, CTSC, CTSK, CTSL, CTSZ, CUL9, CUZD1, CWH43, CXADR, CXCL1, CXCL12, CXCL16, CXCL3, CXXC4, CYB5R4, CYFIP2, CYGB, CYLD, CYP1B1, CYP39A1, CYS1, DAPK1, DAPP1, DCLK1, DCN, DCP2, DCPS, DCTN4, DDAH1, DDB1, DDI2, DDR2, DDX50, DDX54, DDX55, DEF6, DEGS2, MIA2, YBX3
Column: 170289.f1.pdf-110-CPSF4

Genes (49): DENND2A, DENND5B, DES, DGKE, DGKG, DHRS11, DHRS9, DHX30, DHX57, DIABLO, DIO2, DKC1, DMKN, DMXL2, DNAH5, DNAJC15, DNAJC16, DNAJC18, DNAJC19, DNAJC22, DNM3, DOCK10, DOCK11, DOCK4, DPEP1, DPF2, DPP7, DPY19L1, DPY19L4, DSC2, DSE, DST, DTD1, DUSP14, DUSP26, DVL2, DYNC1LI1, DYNC1LI2, DZIP3, E2F8, EARS2, EBAG9, ECH1, ECHDC1, ECM2, ECT2, EDEM2, EDIL3, HSD17B11
Column: 170289.f1.pdf-111-DENND1B

Genes (49): AGO2, EEF1A2, EEPD1, EFNA5, EFTUD2, EGFL6, EHF, EIF3B, EIF5A, ELFN2, ELL3, ELOVL5, EMP1, EMP2, ENC1, ENDOD1, ENO1, ENPP1, ENTPD5, EPB41L1, EPB41L3, EPDR1, EPHA2, EPHB2, EPHB4, EPHX2, EPM2A, ERAP2, ERBB2, EREG, ESM1, ESYT1, ETFDH, ETHE1, ETS2, ETV1, ETV4, EVI2B, EXOSC2, EXTL2, EZH2, EZR, F12, F13A1, FABP1, FABP3, FABP4, FABP5, MECOM
Column: 170289.f1.pdf-111-EDN3

Genes (49): ALKAL1, CIAO2A, CIBAR1, COX20, FADS1, FAM107A, FAM117A, FAM117B, FAM135A, FAM149A, FAM171B, FAM20C, FAM47E, FANCE, FAP, FASTKD1, FAT1, FBLN1, FBP1, FBXO28, FBXO7, FBXO9, FCGBP, FCHO1, FECH, FEN1, FERMT1, FERMT2, FEV, FGD1, FGD5, FGF20, FGFR2, FGL2, FHIP2A, FHL1, HYCC1, MINDY4, NIBAN2, NXPE4, OTULIN, PABIR2, RETREG3, RFLNB, RMDN2, SMIM11, TENT5C, TIMCC, ZC2HC1A
Column: 170289.f1.pdf-112-FABP6

Genes (42): CHST15, FKBP10, FKBP1B, FLVCR2, FN1, FNBP1, FNIP2, FOXA1, FOXA2, FOXF1, FOXF2, FOXM1, FOXO1, FOXP1, FOXQ1, FRMD4B, FRMD6, FRZB, FSCN1, FTH1, FTSJ1, FUT1, FUT8, FXYD1, FXYD3, FXYD5, FXYD6, FZD2, FZD5, FZD9, G6PC3, G6PD, GAB1, GABBR1, GADD45B, GALNT12, GALNT18, GALNT6, GAMT, GANAB, GART, GAS2
Column: 170289.f1.pdf-112-FIBP

Genes (49): GAS7, GBP3, GCG, GCNT2, GCNT3, GCSH, GDF15, GDPD2, GDPD5, GEM, GFRA2, GGT1, GGTA1, GIMAP1, GIMAP6, GINS1, GIPC2, GJA3, GLB1L2, GLIS2, GLO1, GLP2R, GLS, GLS2, GLTP, GMCL1, GMDS, GMPS, GNA11, GNAS, GNAZ, GNB4, GNG10, GNG2, GNG4, GNG7, GNPDA1, GNS, GOLM1, GOLT1A, GPA33, GPC1, GPC6, GPCPD1, GPD1L, GPER1, GPM6B, GPN3, GPNMB
Column: 170289.f1.pdf-113-GAS6

Genes (48): ADGRG1, GPR137B, GPR160, GPR176, GPRC5A, GPRIN1, GPT, GPX2, GPX3, GRAMD1A, GRAMD1B, GRAMD2B, GRB10, GREM2, GRHL1, GRIN2B, GRK5, GRPEL1, GRPEL2, GRTP1, GSK3A, GSN, GTF2IRD1, GTF3A, GTPBP2, GUCA2A, GUCA2B, GZMA, GZMB, H2AJ, HABP2, HAPLN1, HAPLN3, HBS1L, HCN1, HDAC9, HEPACAM2, HEXIM1, HGD, HHLA2, HIGD1A, HILPDA, HIPK2, HKDC1, HLA-DMA, HLA-DRB1, MACROH2A2, SLC71A1
Column: 170289.f1.pdf-113-GPR115

Genes (47): CXCL8, HMG20B, HMGA1, HMGA2, HMGN4, HNF1B, HNF4A, HNF4G, HNMT, HNRNPA0, HNRNPH1, HOXA13, HOXA5, HP, HPCAL4, HPGD, HPS3, HS6ST2, HSBP1, HSD11B2, HSD17B2, HSDL2, HSPA12A, HSPA13, HSPA2, HSPB1, HSPH1, HTR4, ICOS, ID2, IFIT1, IFITM1, IFITM2, IFITM3, IFRD1, IGF1, IGFBP3, IL15, IL1R2, IL24, IL27RA, IL6R, ILDR1, INHBA, INSIG2, JCHAIN, PLAAT2
Column: 170289.f1.pdf-114-HLTF

Genes (48): AJUBA, ANOS1, ARFGEF3, ATOSA, CEMIP, CFAP92, ELAPOR1, ELAPOR2, IPO5, IPO8, IRAK2, IRF4, ISG20, ITGA11, ITGA5, ITGA6, ITGAE, ITGAV, ITGB6, ITGB8, ITIH2, ITIH5, ITLN1, ITM2C, ITPR1, ITPRIPL2, JAG2, JAM3, JAZF1, JMJD6, KANK2, KANK4, KATNB1, KCMF1, KCND3, KCNE3, KCNH2, KCTD12, KCTD14, KIAA0040, KIAA1217, KIAA1549, KIF13B, KIF1B, KIF20A, KIF2C, POGLUT2, RELCH
Column: 170289.f1.pdf-114-INTS5

Genes (42): CERS2, KLC2, KLC3, KLF4, KLF6, KLF9, KLHL11, KLHL29, KLK10, KPNB1, KREMEN1, KRT20, KRT23, KRT24, KRT6B, KRT80, KRT86, L3MBTL3, LACTB, LAMB1, LAMB3, LAMC2, LAPTM5, LDHB, LDHD, LDLRAD3, LEF1, LEMD1, LEPROTL1, LGALS2, LGALS4, LGR5, LIFR, LIMCH1, LIPE, LIPG, LITAF, LMNB1, LMO2, LNX1, P3H1, PRICKLE3
Column: 170289.f1.pdf-115-KIF5B

Genes (39): ADGRL3, LOX, LOXL2, LOXL4, LPAR1, LPAR5, LPCAT1, LPXN, LRG1, LRIG1, LRP4, LRP8, LRRC19, LRRC34, LRRC8A, LRRN2, LTBP2, LXN, LY6G6D, LY75, LYZ, M6PR, MAB21L2, MACC1, MAEA, MAF, MAK16, MALL, MAMDC2, MAML2, MAML3, MAN1A1, MAN2A1, MAOA, MAOB, MAP1B, MAP1LC3B, PLPPR4, VWA5A
Column: 170289.f1.pdf-115-LOC100506621

Genes (45): LAMTOR3, MAP3K1, MAP3K8, MAP4K4, MAP7D3, MAPK1, MAPK10, MAPK12, MAPKAP1, MAPRE1, MARVELD2, MASTL, MAT2B, MATN2, MCC, MCF2L, MED13L, MED14, MED20, MEF2C, MEIS1, MEN1, MEP1A, MEST, MET, MFAP2, MFAP3L, MGAT4A, MGLL, MICAL2, MICB, MID1, MLF2, MLLT3, MMP1, MMP11, MMP12, MMP14, MMP28, MMP3, MMP7, MOB3B, MOCS1, MORC4, TMT1A
Column: 170289.f1.pdf-116-MAP2K6

Genes (49): MPEG1, MPPE1, MPZL2, MRC1, MRPL37, MRPS2, MRS2, MS4A12, MS4A7, MSLN, MSX2, MT1E, MT1F, MT1H, MT1M, MT1X, MT2A, MTHFD1L, MTHFD2, MTM1, MUC13, MUC16, MUSK, MXD1, MXRA5, MXRA7, MYC, MYH11, MYH7B, MYL9, MYLIP, MYLK, MYO1A, MYO5A, MYO6, MYOM1, MYOT, NAA30, NAAA, NAB2, NAMPT, NANP, NAP1L1, NAP1L2, NAT10, NAV1, NBEA, NCAM1, PWWP3B
Column: 170289.f1.pdf-116-MORN4

Genes (46): NDN, NDRG2, NEBL, NECAP1, NEDD4L, NEDD9, NEGR1, NEK2, NEK5, NET1, NEU3, NEUROD1, NFAT5, NFE2L3, NFIA, NFIB, NIN, NISCH, NKD1, NKD2, NKX3-1, NLRP2, NMD3, NMT1, NNMT, NOC3L, NOC4L, NOD2, NONO, NOP14, NOP56, NOSTRIN, NPM2, NPNT, NR2F2, NR3C1, NR3C2, NR4A2, NR5A2, NRP1, NSUN5, NT5C3A, NT5C3B, NUCB2, NUDT11, NUMBL
Column: 170289.f1.pdf-117-NCRNA00094

Genes (48): NUP98, NXT2, ODAM, ODF2, OGFOD1, OGFRL1, OLFML1, OLFML2A, OLFML2B, OSBPL10, OSBPL1A, OSBPL2, OSBPL3, OSBPL6, OSBPL7, OTUD1, P4HA3, PA2G4, PADI2, PAFAH1B2, PAG1, PAH, PAM, PAPPA, PAPSS2, PAQR5, PAQR8, PAX6, PBK, PBLD, PBX3, PC, PCK1, PCLO, PCOLCE2, PCSK6, PDCD4, PDCD6, PDE10A, PDE2A, PDE4D, PDE9A, PDGFRA, PDGFRL, PDIA6, PDK4, PDLIM3, PDPN
Column: 170289.f1.pdf-117-NUP88

Genes (49): ECI2, JADE3, PDXK, PDZD2, PEG10, PELI1, PELI2, PERP, PFKFB2, PGAP3, PGM5, PHF19, PHF20, PHLDA1, PHLDB2, PHLPP2, PIAS2, PIGR, PIGW, PIK3AP1, PIK3CD, PIK3R1, PITX1, PJA1, PKIB, PKN3, PLA2G10, PLA2G12A, PLA2G4A, PLAAT3, PLAC8, PLAC9, PLAGL1, PLAU, PLAUR, PLCD3, PLCE1, PLCL2, PLD1, PLEKHA3, PLEKHB2, PLEKHF2, PLEKHG6, PLG, PLOD2, PLP1, PLS1, PMAIP1, PMEPA1
Column: 170289.f1.pdf-118-PDS5B

Genes (49): PLPP1, POF1B, POLD2, POLD4, POLDIP2, POSTN, PPARGC1B, PPAT, PPEF1, PPFIBP2, PPID, PPL, PPM1H, PPM1K, PPP1CC, PPP1R14C, PPP1R16B, PPP1R2, PPP2CA, PPP2R1B, PPP2R2C, PPP2R3A, PRC1, PRDX6, PREB, PRELID2, PREP, PRICKLE1, PRIM2, PRKACB, PRKAR2B, PRKCH, PRMT5, PROX1, PRPH, PRSS22, PRSS23, PRSS3, PSAT1, PSIP1, PSMF1, PSTPIP2, PTGDR, PTGER2, PTGER3, PTGES, PTGIS, PTP4A1, SLC66A3
Column: 170289.f1.pdf-118-PNKD

Genes (48): CAVIN1, HACD1, PTPRB, PTPRG, PTPRH, PTPRR, PTRH1, PURB, PUS7, PWP2, PYCARD, PYGL, PYY, QPCT, QSOX1, RAB11FIP4, RAB25, RAB27B, RAB34, RAB37, RAB3IP, RAB8B, RABGAP1, RAE1, RAN, RANBP9, RAP2C, RAPH1, RARRES1, RARRES2, RASA1, RASAL1, RASEF, RASGRP3, RASSF4, RASSF6, RAVER2, RBL2, RBM18, RBM24, RBMS2, RBMS3, RCAN1, RCAN2, RCAN3, RCC2, RCOR2, RDH5
Column: 170289.f1.pdf-119-PTP4A3

Genes (49): ARHGAP32, ARHGEF28, OBI1, RECQL, RELB, RELL1, REPS2, RETSAT, REXO2, RFC3, RFFL, RGL1, RGMA, RGS10, RGS12, RGS2, RGS9, RHBDF1, RHEBL1, RHOF, RHOT1, RHOU, RIBC2, RIN2, RIN3, RIOK3, RIPK2, RMND5A, RNF130, RNF138, RNF144A, RNF152, RNF19B, RNF32, RNF43, RNH1, RPN2, RPRD1A, RPS19BP1, RPS6KA2, RPUSD4, RRAGD, RSL1D1, RSPRY1, RTEL1, RUNDC3B, RUNX1T1, RUNX2, RUNX3
Column: 170289.f1.pdf-119-RDX

Genes (49): CAVIN2, CCDC68, NEMF, PKDCC, PNISR, RUVBL2, S100A11, S100A2, S100P, SAP130, SAP30L, SATB1, SCARA5, SCD, SCG2, SCGN, SCIN, SCN9A, SCNN1B, SCRIB, SDC3, SDCBP2, SEC14L2, SEH1L, SELENBP1, SELENOP, SEMA4D, SEMA4G, SEMA6A, SEMA6D, SEPTIN8, SERPINB1, SERPINB5, SERPINB9, SERPINH1, SERTAD4, SET, SETBP1, SF3A1, SF3B3, SFRP1, SFXN5, SGCE, SGIP1, SGK1, SGK2, SGMS2, SGSM1, SH3D19
Column: 170289.f1.pdf-120-RUVBL1

Genes (49): SHANK2, SHMT2, SIGLEC1, SIGLEC6, SIM2, SIPA1L1, SIX4, SLC12A2, SLC12A7, SLC16A9, SLC1A1, SLC1A7, SLC20A1, SLC22A3, SLC22A4, SLC25A15, SLC25A23, SLC25A24, SLC25A34, SLC25A37, SLC25A39, SLC26A11, SLC26A2, SLC26A3, SLC26A6, SLC27A2, SLC2A1, SLC2A13, SLC2A4, SLC30A10, SLC30A4, SLC35A3, SLC35B4, SLC37A1, SLC38A1, SLC38A5, SLC39A10, SLC39A6, SLC3A2, SLC40A1, SLC41A1, SLC44A1, SLC46A3, SLC4A11, SLC4A4, SLC4A8, SLC6A20, SLC6A6, SLC7A2
Column: 170289.f1.pdf-120-SH3TC2

Genes (49): SLC9A2, SLC9A7, SLC9A9, SLCO4A1, SLIT2, SMAD2, SMAD4, SMAD6, SMARCA1, SMN1, SMPDL3A, SMTN, SMYD5, SNAI1, SNAI2, SNAP25, SNRNP48, SNTB1, SNX12, SORD, SOX4, SOX9, SP3, SP5, SPAG1, SPAG16, SPARC, SPARCL1, SPIB, SPINK4, SPIRE1, SPNS2, SPP1, SPPL2A, SQOR, SRI, SRPRA, SRPX, SRPX2, SRSF6, SSBP2, SSPN, SSR1, SSRP1, SST, ST6GALNAC1, ST6GALNAC2, STAB1, STAMBPL1
Column: 170289.f1.pdf-121-SLC7A5

Genes (49): STAU1, STC1, STC2, STK24, STMN2, STMN3, STON2, STOX2, STRADB, STT3A, STX3, STXBP1, STXBP4, STXBP6, STYK1, STYX, SULF1, SULT1A1, SULT1A2, SULT2B1, SUSD1, SVIL, SYK, SYNC, SYNCRIP, SYNE2, SYNGAP1, SYNGR3, SYNPO, SYT17, SYTL2, TACSTD2, TAGLN2, TAPBP, TBX20, TC2N, TCEA2, TCEA3, TCF21, TCF4, TCF7, TCN1, TCOF1, TEAD3, TEAD4, TERF2, TERT, TESC, TEX10
Column: 170289.f1.pdf-121-STAP2

Genes (48): ARHGAP42, CDC50A, TFCP2L1, TGFB1, TGFBI, TGFBR1, TGFBR2, TGIF1, TGIF2, THBS2, TIAM1, TIMM17A, TIMP1, TIMP2, TIMP3, TKT, TLE1, TM4SF1, TM7SF3, TMC7, TMCC3, TMEFF1, TMEM125, TMEM127, TMEM139, TMEM158, TMEM167A, TMEM171, TMEM182, TMEM185B, TMEM222, TMEM39B, TMEM41B, TMEM43, TMEM54, TMEM63A, TMEM98, TMPRSS13, TMPRSS2, TMPRSS3, TMTC2, TNFRSF10B, TNFRSF11B, TNFRSF12A, TNFRSF21, TNFSF10, TNFSF11, TNFSF9
Column: 170289.f1.pdf-122-TFAP4

Genes (48): IFT56, TNS1, TOMM22, TOMM34, TOP1MT, TOX3, TP53I3, TP53INP2, TPD52L2, TPH1, TPSG1, TPX2, TRAF3IP3, TRAPPC4, TRIB3, TRIM22, TRIM23, TRIM28, TRIM8, TRIP13, TRMT11, TRPC1, TRPM6, TRPS1, TSC22D1, TSHZ1, TSPAN1, TSPAN5, TSPAN6, TSPAN7, TSPYL2, TST, TTC22, TTL, TTLL6, TTLL7, TUBAL3, TUBB3, TUBB6, TUSC1, TWSG1, TXNDC5, TXNDC9, TXNIP, TYMS, U2AF1, UBASH3B, UBE2E2
Column: 170289.f1.pdf-122-TNRC6C

Genes (49): CFAP251, TCEAL9, UBFD1, UBQLN1, UBR7, UBXN8, UFSP2, UGDH, UGGT1, UGP2, UGT1A1, UGT1A8, UGT2B15, UGT2B17, UNC119B, UNC5C, UPP1, USP2, USP38, USP5, VARS1, VAT1L, VCAM1, VDAC3, VILL, VIP, VIPR1, VPS41, VPS4A, VSIG2, VSNL1, VWA2, VWA5A, VWF, WASF1, WASF2, WDFY1, WDR74, WNT2, WSB2, WWTR1, XBP1, XKR4, XPO5, XPOT, XRCC4, YARS1, YRDC, ZC3H12C
Column: 170289.f1.pdf-123-UBE2H

Genes (46): A1CF, A2M, A4GALT, A4GNT, AAAS, AAK1, GGACT, NCEH1, ZDHHC2, ZEB1, ZEB2, ZFP36L2, ZFPM2, ZFYVE26, ZFYVE28, ZG16, ZMAT3, ZMIZ1, ZNF134, ZNF148, ZNF217, ZNF280C, ZNF282, ZNF302, ZNF304, ZNF311, ZNF350, ZNF385A, ZNF426, ZNF467, ZNF473, ZNF502, ZNF512B, ZNF526, ZNF575, ZNF586, ZNF592, ZNF630, ZNF74, ZNF75A, ZNF846, ZNRF3, ZRANB1, ZW10, ZYG11B, ZZEF1
Column: 170289.f1.pdf-123-ZCCHC24

Genes (48): ABAT, ABCA1, ABCA13, ABCB11, ABCB4, ABCB6, ABCC1, ABCC4, ABCC5, ABCC6, ABCC8, ABCD1, ABCE1, ABCF1, ABHD10, ABHD11, ABHD12, ABHD12B, ABHD15, ABHD6, ABHD8, ABI2, ABL1, ABLIM1, ABLIM2, ABLIM3, ABO, ABTB2, ACAA1, ACAA2, ACACB, ACAD9, ACADM, ACADVL, ACAT1, ACBD3, ACBD7, ACE, ACE2, ACER2, ACHE, ACLY, ACO2, ACOT1, ACOT11, ACOT4, ACOT7, EPHX4
Column: 170289.f1.pdf-124-AASS; 170289.f1.pdf-125-AASS

Genes (49): ACOX1, ACOX3, ACP1, ACP5, ACRBP, ACRV1, ACSF2, ACSL1, ACSL3, ACSM3, ACSS2, ACTA2, ACTB, ACTR3B, ACVR1B, ACVR2A, ACVRL1, ACY1, ADAD1, ADAM10, ADAM17, ADAM22, ADAM23, ADAM28, ADAM32, ADAMTS10, ADAMTS17, ADAMTS3, ADAMTS4, ADAMTS5, ADAMTS7, ADAMTS8, ADAMTS9, ADAMTSL1, ADAMTSL2, ADAMTSL3, ADAMTSL5, ADAP1, ADAR, ADARB1, ADCK2, ADCY2, ADCY5, ADCY6, ADCY9, ADCYAP1, ADD1, COQ8B, PLIN2
Column: 170289.f1.pdf-124-ACOT9; 170289.f1.pdf-125-ACOT9

Genes (45): ADH5, ADH6, ADIPOQ, ADIPOR1, ADM, ADORA1, ADORA2A, ADPGK, ADPRH, ADRA2C, ADRB1, ADRB2, ADRB3, AEBP1, AFAP1L1, AFF1, AFF2, AFF3, AGA, AGFG1, AGFG2, AGGF1, AGK, AGMAT, AGPAT3, AGPAT4, AGPAT5, AGRN, AGT, AGTR1, AGTR2, AGXT, AGXT2, AHRR, AHSA1, AHSG, AIF1, AIFM3, AIG1, GRK2, GRK3, HYKK, LPCAT4, PHYKPL, TLE5
Column: 170289.f1.pdf-126-ADH4; 170289.f1.pdf-127-ADH4

Genes (49): AIM2, AIP, AIPL1, AK3, AK4, AKAP1, AKAP10, AKAP11, AKAP12, AKAP13, AKAP7, AKAP8L, AKAP9, AKR1B1, AKR1C2, AKR1C4, AKR1E2, AKR7A3, AKT1, AKT1S1, ALAS1, ALB, ALCAM, ALDH1A2, ALDH1A3, ALDH1B1, ALDH1L1, ALDH2, ALDH3A1, ALDH4A1, ALDH5A1, ALDH6A1, ALDH7A1, ALDOB, ALDOC, ALG11, ALG2, ALG5, ALOX12, ALOX5AP, ALPG, ALPI, ALPK3, AMBP, AMBRA1, AMD1, AMIGO3, AMMECR1, TMEM237
Column: 170289.f1.pdf-126-AIM1L; 170289.f1.pdf-127-AIM1L

Genes (49): AP1G1, AP1S2, AP1S3, AP2B1, AP3B2, AP3D1, AP3S1, AP4B1, AP4S1, APBA3, APBB1IP, APC, APCDD1, APCS, APEH, APEX1, APH1B, APIP, APLF, APLN, APLP2, APOA1, APOA2, APOB, APOBEC1, APOBEC3C, APOBEC3F, APOBEC3G, APOBR, APOC1, APOC2, APOC3, APOL1, APOL2, APOL3, APOL6, APOLD1, APOM, APOO, APPL2, APRT, AQP3, AQP9, AR, ARAF, ARAP2, ARC, ATG4B, SPEG
Column: 170289.f1.pdf-128-AOX1; 170289.f1.pdf-129-AOX1

Genes (48): ARF1, ARF3, ARF5, ARFGAP2, ARFGEF2, ARFRP1, ARGLU1, ARHGAP1, ARHGAP12, ARHGAP18, ARHGAP20, ARHGAP22, ARHGAP23, ARHGAP25, ARHGAP26, ARHGAP27, ARHGAP28, ARHGAP29, ARHGAP32, ARHGAP8, ARHGEF10L, ARHGEF17, ARHGEF2, ARHGEF26, ARHGEF35, ARHGEF37, ARHGEF4, ARHGEF40, ARID1A, ARID1B, ARID3A, ARID5B, ARIH1, ARL11, ARL13B, ARL2, ARL4A, ARL4D, ARL5B, ARL6, ARL8A, ARL8B, ARMC10, ARMC7, ARMCX2, ARMCX3, ODAD2, SORBS2
Column: 170289.f1.pdf-130-AREG; 170289.f1.pdf-131-AREG

Genes (49): ARMCX5, ARMS2, ARNT, ARPC1A, ARPC2, ARPC3, ARPC4, ARPC5L, ARPP19, ARRDC4, ARSB, ARSF, ARSG, ARSK, ART3, ARV1, ARVCF, ASAH1, ASAP3, ASB4, ASCC3, ASCL5, ASF1A, ASGR1, ASGR2, ASH1L, ASL, ASMT, ASMTL, ASPHD2, ASPM, ASTN2, ASXL1, ASXL3, ATAD2, ATAD3A, ATAD5, ATF5, ATG10, ATG16L1, ATG2B, ATG4A, ATG4B, ATG5, ATG7, ATG9B, ATIC, BMAL1, CLMP
Column: 170289.f1.pdf-130-ARMCX4; 170289.f1.pdf-131-ARMCX4

Genes (48): ATMIN, ATN1, ATOH1, ATOH8, ATP10A, ATP10B, ATP11A, ATP11B, ATP13A2, ATP13A3, ATP13A4, ATP1A1, ATP1A2, ATP1B2, ATP2A1, ATP2A2, ATP2A3, ATP2C1, ATP5F1C, ATP5IF1, ATP5MC2, ATP5PB, ATP5PF, ATP5PO, ATP6V0A2, ATP6V0A4, ATP6V0B, ATP6V0D1, ATP6V0E1, ATP6V1B1, ATP6V1C1, ATP6V1C2, ATP6V1E1, ATP6V1E2, ATP6V1F, ATP6V1G2, ATP7B, ATP8B1, ATR, ATRIP, ATRX, ATXN1, ATXN2L, AUH, AUTS2, AVEN, DPH6, MT-ATP6
Column: 170289.f1.pdf-132-ATM; 170289.f1.pdf-133-ATM

Genes (49): AVL9, AXIN1, AZGP1, AZIN1, B2M, B3GALT5, B3GNT3, B3GNT4, B3GNT6, B4GALNT1, B4GALNT2, B4GALNT4, B4GALT1, B4GALT2, B4GALT5, B4GALT6, BACH1, BACH2, BAD, BAG3, BAG5, BAG6, BAHCC1, BAIAP2, BAIAP2L2, BAMBI, BAP1, BARD1, BARX1, BASP1, BAX, BAZ2B, BBC3, BBS10, BBS4, BBS5, BBS9, BCAN, BCAP29, BCAP31, BCAS3, BCAS4, BCAT1, BCHE, BCKDHB, NKX3-2, PRRC2A, PRRC2C, QTGAL
Column: 170289.f1.pdf-132-AVIL; 170289.f1.pdf-133-AVIL

Genes (47): BCL11A, BCL2, BCL2A1, BCL2L1, BCL2L12, BCL2L14, BCL2L15, BCL3, BCL6, BCL6B, BCL9, BCLAF1, BCORL1, BCR, BDKRB2, BDNF, BEND6, BEND7, BEST2, BEX1, BEX2, BFAR, BHLHE22, BHLHE40, BHLHE41, BHMT, BID, BIK, BIRC2, BIRC3, BIRC5, BIRC6, BLCAP, BLK, BLM, BLMH, BLNK, BLOC1S2, BLVRA, BMP1, BMP2K, BMP4, BMP5, BMP8A, CENPN, CFB, TMEM54
Column: 170289.f1.pdf-134-BCL10; 170289.f1.pdf-135-BCL10

Genes (46): BMPR1B, BMPR2, BMS1, BMX, BNIP2, BNIP3, BNIP3L, BORCS7, BPGM, BPI, BRAF, BRCA1, BRCA2, BRD1, BRD2, BRD3, BRD4, BRD8, BRF2, BRI3BP, BRSK2, BRWD1, BRWD3, BSG, BSN, BTBD1, BTBD3, BTBD7, BTG1, BTK, BTN2A2, BTN3A3, BTNL2, BTNL8, BTRC, BUB1, BUD31, BYSL, BZW1, CCDC186, CELF4, EDRF1, LRMDA, MALRD1, POPDC1, SKIDA1
Column: 170289.f1.pdf-134-BMP8B; 170289.f1.pdf-135-BMP8B

Genes (44): ATG101, BKGD, C10orf67, C10orf71, C11orf58, C11orf65, C11orf71, C11orf86, C12orf57, C14orf132, CATSPERZ, CEP128, DDIAS, DGLUCY, DTD2, EMSY, FAM216B, GPATCH2L, INTS13, JHY, JKAMP, KIAA1549L, L3HYPDH, MIS18BP1, MYRF, NXPE4, PARPBP, POU2AF2, POU2AF3, PROSER1, PROSER2, PRXL2A, RESF1, RGCC, RHNO1, RLIG1, RUBCNL, TMEM253, TMEM52B, TOP6BL, VCPKMT, VRTN, VSIR, VSTM4
Column: 170289.f1.pdf-136-C10orf4; 170289.f1.pdf-137-C10orf4

Genes (43): ANKRD40CL, C15orf61, C16orf46, C16orf89, C17orf67, C18orf54, C19orf33, C1orf116, CCDC32, COPRS, DNAAF3, ELP5, EMC7, FAAP100, FAAP24, FLVCR2, GDPGP1, GID4, INAVA, IRF2BPL, KATNBL1, LRRC75A, MCEMP1, METTL26, MICOS13, MYDGF, NCBP3, PAGR1, PPP1R36, RMI2, RNF213, SAXO5, SHFL, SKA1, SMIM24, SMIM7, SYNE3, TICRR, TMEM259, TRIR, TTC39C, URI1, UTP25
Column: 170289.f1.pdf-136-C14orf28; 170289.f1.pdf-137-C14orf28

Genes (43): AAR2, BCL2L15, C1QA, C1QB, C1QBP, C1QC, C1QTNF1, C1R, C1RL, C1S, C1orf174, C1orf21, C1orf226, C1orf52, C1orf56, C20orf96, C21orf58, CFAP410, CHTOP, CNBD2, DNAAF9, DNAH14, ERICH3, FERMT1, GID8, LAMP5, MAB21L3, METTL25B, MROH7, MROH8, MTCL2, NRSN2, NTPCR, PACC1, RALGAPA2, RBBP8NL, RHEX, RTF2, SLX4IP, SPATC1L, SYNDIG1, TLDC2, YBEY
Column: 170289.f1.pdf-138-C1orf125; 170289.f1.pdf-139-C1orf125

Genes (38): ANKUB1, ATRAID, BRK1, C2CD4A, C2orf68, C2orf69, C2orf72, C2orf76, C3, C3orf38, C3orf70, C4A, C4BPA, C4BPB, CEP19, CFAP20DC, CHCHD10, CIMIP2C, CRACDL, DCAF16, ECRG4, GCFC2, HPF1, KANSL1L, M1AP, MAP3K7CL, MGARP, NICOL1, NOA1, PAXBP1, PRADC1, SLX9, SMIM20, SSUH2, STPG4, TAMM41, TCAIM, TRABD2A
Column: 170289.f1.pdf-138-C21orf63; 170289.f1.pdf-139-C21orf63

Genes (38): AARD, C5AR1, C5orf22, C5orf46, C6, C6orf118, C6orf132, C6orf136, C6orf15, C8A, C8orf33, C8orf74, DCANP1, DNPH1, FAM221A, FAXC, FAXDC2, MACIR, MALSU1, MTCL3, NREP, PNISR, PXDC1, SAPCD1, SAYSD1, SDHAF4, SETD9, SLC18B1, SLC44A4, SPMIP4, TBC1D32, TCIM, TMEM243, TMEM8B, TRIQK, VXN, YAE1, ZBED8L
Column: 170289.f1.pdf-140-C5; 170289.f1.pdf-141-C5

Genes (47): AOPEP, C9orf152, C9orf40, C9orf72, CA10, CA11, CA13, CA6, CAB39L, CABLES1, CABP1, CABP7, CACNA1A, CACNA1H, CACNA2D2, CACNA2D4, CACNB2, CACNB4, CACNG1, CADM1, CADM2, CADM3, CADM4, CADPS2, CALB1, CALB2, CALCOCO2, CALCRL, CALHM2, CALM1, CALML4, CALU, CAMK1, CAMK2D, CAMK2N1, CAMKK2, CAMSAP2, CAP2, CAPG, CAPN10, CAPN13, ENTREP1, MSANTD3, RABL6, RPP25L, SPMIP6, TMEM268
Column: 170289.f1.pdf-140-C9orf140; 170289.f1.pdf-141-C9orf140

Genes (49): BCAR1, CAPN3, CAPN6, CAPN8, CAPRIN2, CAPZA2, CAPZB, CARD11, CARD14, CARD16, CARD8, CARD9, CARM1, CARS1, CARS2, CASD1, CASK, CASP1, CASP10, CASP14, CASP3, CASP5, CASP7, CASP8, CASP8AP2, CASP9, CASQ2, CASR, CASS4, CASZ1, CAT, CATSPER2, CAV1, CAV2, CBFA2T2, CBFA2T3, CBLB, CBLC, CBLN1, CBLN2, CBX4, CBX5, CBX7, CBX8, GOLM2, KNL1, NAXD, NOD1, NOD2
Column: 170289.f1.pdf-142-CAPN2; 170289.f1.pdf-143-CAPN2

Genes (45): BICDL1, CCDC102B, CCDC112, CCDC12, CCDC127, CCDC136, CCDC14, CCDC144A, CCDC146, CCDC149, CCDC18, CCDC24, CCDC28A, CCDC28B, CCDC51, CCDC59, CCDC66, CCDC71, CCDC74B, CCDC8, CCDC82, CCDC85B, CCDC86, CCDC88A, CCDC88B, CCDC92, CCDC93, CENATAC, CEP112, CEP89, CEP95, CFAP263, CFAP36, CFAP45, CFAP65, DRC12, KYAT1, MCU, PUS10, SGF29, SPICE1, TRMT13, VPS50, YJU2B, ZNF830
Column: 170289.f1.pdf-142-CBY1; 170289.f1.pdf-143-CBY1

Genes (48): CCL11, CCL13, CCL18, CCL19, CCL2, CCL22, CCL24, CCL26, CCL28, CCL3, CCL4, CCL4L1, CCNA2, CCNB1IP1, CCNB2, CCNB3, CCND1, CCND2, CCND3, CCNDBP1, CCNE2, CCNH, CCNI, CCNJL, CCNL1, CCNL2, CCNO, CCNT1, CCNY, CCNYL1, CCPG1, CCR1, CCR2, CCR5, CCR6, CCR7, CCRL2, CCT2, CCT6A, CD163L1, CD164L2, CD19, CD1A, CD1B, CD1D, CD1E, CD209, CD22
Column: 170289.f1.pdf-144-CCL1; 170289.f1.pdf-145-CCL1

Genes (47): ARHGAP31, CD27, CD28, CD300A, CD302, CD33, CD34, CD3D, CD3E, CD40, CD46, CD47, CD53, CD55, CD58, CD5L, CD6, CD68, CD74, CD84, CD86, CD8A, CD9, CD93, CD99, CD99L2, CDA, CDC123, CDC14A, CDC14B, CDC16, CDC34, CDC37L1, CDC40, CDC42, CDC42SE1, CDC42SE2, CDC45, CDCA2, CDCA3, CDCA5, CDCA7, CDCA8, CDH11, CDH13, CDK11B, POLR1G
Column: 170289.f1.pdf-144-CD226; 170289.f1.pdf-145-CD226

Genes (47): CDH19, CDH23, CDH24, CDH26, CDH4, CDH5, CDH8, CDHR1, CDHR4, CDHR5, CDK1, CDK11A, CDK13, CDK14, CDK15, CDK3, CDK5RAP2, CDK6, CDK7, CDK8, CDK9, CDKAL1, CDKL1, CDKL2, CDKL3, CDKN1A, CDKN1B, CDKN2C, CDRT4, CDS1, CDS2, CDT1, CDV3, CDX1, CDX2, CEACAM21, CEACAM3, CEACAM4, CEBPD, CECR2, CEL, CELA3A, CELA3B, CELF2, CELF4, HDHD5, XTBD1
Column: 170289.f1.pdf-146-CDH17; 170289.f1.pdf-147-CDH17

Genes (48): CELSR2, CELSR3, CENPA, CENPN, CENPP, CENPV, CEP170, CEP250, CEP55, CEP57, CEP63, CEP68, CEP70, CEP72, CEPT1, CERKL, CES3, CES4A, CETN2, CETP, CFC1, CFDP1, CFHR1, CFI, CFLAR, CFP, CGB1, CGGBP1, CGN, CGNL1, CGREF1, CH25H, CHAC1, CHAF1A, CHCHD5, CHCHD6, CHCHD7, CHD2, CHD3, CHD7, CHD9, CHEK1, CHEK2, CHERP, CHFR, CHGB, CNTRL, TPPP3
Column: 170289.f1.pdf-146-CELSR1; 170289.f1.pdf-147-CELSR1

Genes (46): CHMP1B, CHMP2B, CHMP4A, CHN1, CHN2, CHODL, CHORDC1, CHPF, CHPT1, CHRDL1, CHRDL2, CHRFAM7A, CHRM2, CHRNA1, CHRNA5, CHRND, CHRNE, CHST15, CHST3, CHST5, CHST7, CHUK, CHURC1, CIAPIN1, CIB1, CIB2, CIDEC, CIITA, CILP, CILP2, CISD1, CIT, CITED2, CKAP5, CKLF, CKM, CKMT1A, CKMT1B, CKMT2, CKS2, CLASP2, CLASRP, CLC, CLCC1, CLCN4, PLEKHO1
Column: 170289.f1.pdf-148-CHKA; 170289.f1.pdf-149-CHKA

Genes (48): CLCN7, CLDN10, CLDN15, CLDN18, CLDN4, CLDN7, CLDN8, CLDND1, CLEC10A, CLEC11A, CLEC16A, CLEC1B, CLEC2D, CLEC4D, CLEC4G, CLEC5A, CLEC7A, CLGN, CLIC2, CLIP3, CLIP4, CLK1, CLN3, CLN5, CLNK, CLPTM1L, CLSTN2, CLTA, CLTB, CLTCL1, CLYBL, CMAS, CMBL, CMC1, CMKLR1, CMTM3, CMTM7, CMTM8, CNDP2, CNFN, CNGA3, CNGB1, CNIH4, CNKSR1, CNKSR3, CNN1, CNNM3, IFT38
Column: 170289.f1.pdf-148-CLCN5; 170289.f1.pdf-149-CLCN5

Genes (49): CNOT2, CNOT7, CNOT8, CNPY2, CNPY4, CNR1, CNTFR, CNTN4, CNTNAP1, CNTNAP2, CNTROB, COBL, COBLL1, COCH, COL11A2, COL12A1, COL14A1, COL15A1, COL16A1, COL18A1, COL24A1, COL2A1, COL4A1, COL4A2, COL4A4, COL4A5, COL4A6, COL5A1, COL5A2, COL5A3, COL6A3, COL7A1, COL8A1, COL9A2, COLQ, COMMD1, COMMD3, COMMD6, COMP, COPA, COPG1, COPS3, COPS4, COPS6, COPZ1, COPZ2, CORO1A, CORO1C, CORO2B
Column: 170289.f1.pdf-150-CNNM4; 170289.f1.pdf-151-CNNM4

Genes (47): CCP110, COX11, COX15, COX4I1, COX6C, COX7A1, COX8A, CPA4, CPA6, CPB1, CPB2, CPD, CPE, CPEB1, CPEB2, CPEB3, CPEB4, CPNE3, CPNE7, CPPED1, CPS1, CPSF2, CPT1A, CPT1B, CR1, CR2, CRABP2, CRB2, CREBZF, CRELD2, CRHBP, CRIM1, CRIP2, CRISPLD1, CRK, CRLF1, CRNKL1, CROT, CRTAM, CRTAP, CRTC3, CRY2, CRYAB, GREM1, LUC7L3, MT-CO2, MT-CO3
Column: 170289.f1.pdf-150-COX1; 170289.f1.pdf-151-COX1

Genes (49): CCN2, CRYBG3, CRYGS, CRYZ, CRYZL1, CSAG2, CSDE1, CSF3, CSF3R, CSHL1, CSK, CSMD1, CSNK1A1, CSNK1G1, CSNK2A1, CSNK2B, CSPG5, CSPP1, CSRP1, CSRP2, CST1, CST2, CST4, CST7, CSTA, CSTF1, CTAG1A, CTBP1, CTDSPL2, CTH, CTHRC1, CTLA4, CTNNA2, CTNNAL1, CTNNB1, CTNNBL1, CTNND1, CTNND2, CTPS1, CTPS2, CTSA, CTSB, CTSD, CTSE, CTSG, CTSH, CTSO, CTSS, CTSW
Column: 170289.f1.pdf-152-CRYBA2; 170289.f1.pdf-153-CRYBA2

Genes (46): AKAP17A, CFAP47, CTTNBP2, CTTNBP2NL, CUBN, CUEDC2, CUL2, CUL4A, CUTC, CUX1, CWF19L2, CX3CL1, CX3CR1, CXCL10, CXCL11, CXCL13, CXCL14, CXCL2, CXCL5, CXCL6, CXCL9, CXCR3, CXCR4, CXXC5, CYB5A, CYB5B, CYB5D1, CYB5R1, CYB5R2, CYBA, CYBRD1, CYCS, CYFIP1, CYP11A1, CYP17A1, CYP19A1, CYP1A1, CYP1A2, CYP20A1, CYP24A1, EOLA1, EOLA2, RADX, SASH3, TASL, ZFTRAF1
Column: 170289.f1.pdf-152-CTTN; 170289.f1.pdf-153-CTTN

Genes (47): ACKR1, CCN1, CYP2A13, CYP2A6, CYP2B6, CYP2C18, CYP2C19, CYP2C8, CYP2C9, CYP2D6, CYP2E1, CYP2J2, CYP2R1, CYP2S1, CYP2U1, CYP2W1, CYP3A4, CYP3A5, CYP4A11, CYP4F12, CYP4F2, CYP4F22, CYP4F3, CYP4V2, CYP4X1, CYP7A1, CYSLTR1, CYTH2, D2HGDH, DAB2, DACH1, DACT1, DACT2, DACT3, DAG1, DAO, DAP, DAPK2, DARS1, DARS2, DAZAP1, DBN1, DBP, DCAF13, DCAF16, DCAF6, MT-CYB
Column: 170289.f1.pdf-154-CYP27B1; 170289.f1.pdf-155-CYP27B1

Genes (48): DCAKD, DCC, DCDC2, DCLK2, DCP1A, DCP1B, DCTD, DCTN3, DCTN5, DCTN6, DCUN1D1, DCUN1D4, DCUN1D5, DDA1, DDB2, DDC, DDHD1, DDIT4, DDN, DDOST, DDX10, DDX17, DDX18, DDX21, DDX25, DDX27, DDX31, DDX3X, DDX3Y, DDX47, DDX53, DDX60, DEDD2, DEFA3, DEFA5, DEFA6, DEFB1, DEGS1, DENND1A, DENND1C, DENND2C, DENND3, DENND5A, DENR, DEPTOR, DEXI, INTS6L, PSRC1
Column: 170289.f1.pdf-154-DCAF8; 170289.f1.pdf-155-DCAF8

Paper: PMC4060771 (part 1 of 9)
